Paper: PMC3904181
Source: Rummagene, which extracts columns of genes from supplementary tables. Genes are given as human symbols even where the study used another organism, and not in the table's order.

Column: fonc-04-00006.nxml--Gene
Caption: as related to OS/DFS and CHT-response may be significantly correlated with other features (Table **5**)  Technical validation of microarray results by real-time RT-PCRAGGFATRXCCNB1CCNE1CCNFCDKN2ACLASP1CTNND2MRPS10MBNL1PIK3R1PRKCAPSCD3PTPN2SPPL2BSTX7USP1VAV2
Genes (17): ATRX CCNB1 CCNE1 CCNF CDKN2A CLASP1 CTNND2 CYTH3 MBNL1 MRPS10 PIK3R1 PRKCA PTPN2 SPPL2B STX7 USP1 VAV2
